Source: Rummagene, which extracts columns of genes from supplementary tables. Genes are given as human symbols even where the study used another organism, and not in the table's order.

Genes (9): SOCS3, TYK2, JAK3, IRF9, GAPDH, CTTN, STAT3, JAK1, STAT2
Column: ijms-25-12254.nxml-Table_1-Gene

Paper: PMC11594308
